Paper: PMC7930039
Gene lists read by software from the paper's tables and supplementary files (Rummagene). Names were converted to human gene symbols, whatever the organism studied; row order is not kept.

Column: 41598_2021_Article_83996.nxml--Position
Caption: promoter region encompassing all SNPs’ positions were analysed for binding of putative TFs (Table **4**)  Prediction of TFs binding to 6 different SNP sites. TFs with a score of more than 10 or a difference in score of more than 4 are shown-52 / -69E2F6SP1NR2F1Pparg::RxraKLF5Nr2e1-513HOXA13FOXF2Hoxd8Foxj3Foxj2FOXG1FOXL1FOXP2Sox5SOX15SRYFoxq1CDX2FOXK2Hoxc9FOXO4FOXO6Hoxa9FOXC2FOXK1FOXI1FOXO3SOX9-567-631IRF1
Genes (21): CDX2, E2F6, FOXC2, FOXF2, FOXG1, FOXI1, FOXK1, FOXK2, FOXL1, FOXO3, FOXO4, FOXO6, FOXP2, HOXA13, IRF1, KLF5, NR2F1, SOX15, SOX9, SP1, SRY
